Source: Rummagene, which extracts columns of genes from supplementary tables. Genes are given as human symbols even where the study used another organism, and not in the table's order.

Genes (5): KRT4, KRT5, KRT3, KRT1, KRT7
Column: Supplementary_file_1.docx-1-No

Genes (8): C12orf57, C5, C9, C7, C3, C4A, C2, C6
Column: Supplementary_file_1.docx-3-Code

Paper: PMC13642793
